Paper: PMC11871789
Gene lists read by software from the paper's tables and supplementary files (Rummagene). Names were converted to human gene symbols, whatever the organism studied; row order is not kept.

Column: 13287_2025_Article_4243.nxml-Table_2-Protein
Genes (5): ANXA1 FGF2 ITGB1 THBS1 TIMP1

Column: 13287_2025_4243_MOESM4_ESM.xlsx-Top30_Gene_List_Fold_Change-GO_0006107_oxaloacetate_metabolic_process
Genes (5): ACLY GOT2 MDH1 MDH2 NIT2

Column: 13287_2025_4243_MOESM4_ESM.xlsx-Top30_Gene_List_Fold_Change-GO_0007162_negative_regulation_of_cell_adhesion
Genes (9): CDH13 FBLN1 HSPG2 MDK MMP2 PLXNA3 SEMA5A TGFBI TNC

Column: 13287_2025_4243_MOESM4_ESM.xlsx-Top30_Gene_List_Fold_Change-GO_0034976_response_to_endoplasmic_reticulum_stress
Genes (12): ERO1A ERP44 HSP90B1 HSPA5 HYOU1 MARCKS NIBAN1 P4HB PDIA3 PDIA6 THBS1 THBS4

Column: 13287_2025_4243_MOESM4_ESM.xlsx-Top30_Gene_List_Fold_Change-GO_0006094_gluconeogenesis
Genes (9): ENO1 ENO3 GPI MDH1 MDH2 PGAM1 PGK1 PGM1 TPI1

Column: 13287_2025_4243_MOESM4_ESM.xlsx-Top30_Gene_List_Fold_Change-GO_1903241_U2-type_prespliceosome_assembly
Genes (7): SF3A1 SF3A3 SF3B1 SNRPB SNRPD1 SNRPD2 SNRPD3

Column: 13287_2025_4243_MOESM4_ESM.xlsx-Top30_Gene_List_Fold_Change-GO_0043066_negative_regulation_of_apoptotic_process; 13287_2025_4243_MOESM4_ESM.xlsx-Selected_Gene_List_Fold_Change-GO_0043066_negative_regulation_of_apoptotic_process
Genes (31): ANXA1 AXL CBS CD44 DAB2 DNAJC3 FHL2 FLNA FSTL1 GAS6 GLO1 HSP90AB1 HSP90B1 HSPA5 IL6 KRT18 LTF MIF NIBAN2 NME2 NOTCH2 NPM1 PROC RPS6 TAX1BP1 TGM2 THBS1 TIMP1 TPT1 TXNDC5 YWHAZ

Column: 13287_2025_4243_MOESM4_ESM.xlsx-Top30_Gene_List_Fold_Change-GO_0035987_endodermal_cell_differentiation
Genes (8): COL11A1 COL12A1 COL6A1 COL7A1 FN1 LAMB1 MMP2 MYH9

Column: 13287_2025_4243_MOESM4_ESM.xlsx-Top30_Gene_List_Fold_Change-GO_0071711_basement_membrane_organization
Genes (7): COL6A1 DAG1 FLRT2 ITGB1 NID1 NID2 PXDN

Column: 13287_2025_4243_MOESM4_ESM.xlsx-Top30_Gene_List_Fold_Change-GO_0048771_tissue_remodeling
Genes (6): COL6A1 CSPG4 F2 MMP2 PLG THBS4

Column: 13287_2025_4243_MOESM4_ESM.xlsx-Top30_Gene_List_Fold_Change-GO_0030510_regulation_of_BMP_signaling_pathway
Genes (6): FST FSTL1 FSTL3 ITGA3 PRMT1 SFRP4

Column: 13287_2025_4243_MOESM4_ESM.xlsx-Top30_Gene_List_Fold_Change-GO_0051603_proteolysis_involved_in_protein_catabolic_process
Genes (9): CAPN2 CTSB DNAJC3 HSPA5 LGMN PSMA6 PSMB3 PSMB5 PSMB8

Column: 13287_2025_4243_MOESM4_ESM.xlsx-Top30_Gene_List_Fold_Change-GO_0061077_chaperone-mediated_protein_folding
Genes (9): CCT3 CCT4 CCT5 CSNK2A1 FKBP4 HSP90AB1 PFDN2 PFDN5 TCP1

Column: 13287_2025_4243_MOESM4_ESM.xlsx-Top30_Gene_List_Fold_Change-GO_0001525_angiogenesis
Genes (21): AAMP ANXA2 CALD1 CCN2 CSPG4 ECM1 EPHB4 FLNA FLT1 FN1 HSPG2 MMP2 MYH9 NRP1 NRP2 NUCLEOLIN PXDN SERPINE1 TGFBI THY1 YWHAZ

Column: 13287_2025_4243_MOESM4_ESM.xlsx-Top30_Gene_List_Fold_Change-GO_0042730_fibrinolysis
Genes (7): ANXA2 F2 FGA FGB KRT1 PLG SERPINE1

Column: 13287_2025_4243_MOESM4_ESM.xlsx-Top30_Gene_List_Fold_Change-GO_0007229_integrin-mediated_signaling_pathway
Genes (14): ADAMTS1 APOA1 CCN2 CTNNA1 FERMT2 FN1 ITGA3 ITGB1 MYH9 NME2 NRP1 SEMA7A THY1 TLN1

Column: 13287_2025_4243_MOESM4_ESM.xlsx-Top30_Gene_List_Fold_Change-GO_0021762_substantia_nigra_development
Genes (10): ACTB CALM1 DYNLL1 ENO3 FGF2 HSPA5 LDHA UCHL1 YWHAH YWHAQ

Column: 13287_2025_4243_MOESM4_ESM.xlsx-Top30_Gene_List_Fold_Change-GO_0030198_extracellular_matrix_organization
Genes (18): ADAMTS1 ADAMTS4 ADAMTSL1 CCDC80 COL11A1 COL14A1 COL5A1 COL6A2 COL7A1 ERO1A FBLN1 FBLN2 ITGB1 MMP2 POSTN PTX3 PXDN TGFBI

Column: 13287_2025_4243_MOESM4_ESM.xlsx-Top30_Gene_List_Fold_Change-GO_0034975_protein_folding_in_endoplasmic_reticulum
Genes (7): CALR DNAJC3 ERO1A HSP90B1 HSPA5 P4HB PDIA3

Column: 13287_2025_4243_MOESM4_ESM.xlsx-Top30_Gene_List_Fold_Change-GO_0016477_cell_migration
Genes (24): ARPC5 AXL CCN2 CD248 CD44 CD63 CDH13 CDH6 COL5A1 CTNNA1 EMILIN1 FLT1 FSCN1 GFRA1 HSPG2 IGFBP6 IQGAP1 ITGB1 LAMB1 LAMB2 PHLDB2 SDC4 SIRPA THBS1

Column: 13287_2025_4243_MOESM4_ESM.xlsx-Top30_Gene_List_Fold_Change-GO_0007160_cell-matrix_adhesion
Genes (15): ANXA2 CCN2 CD44 CD63 EMILIN1 FERMT2 FGA FGB FN1 ITGA3 ITGB1 NID1 NID2 TNXB VCL

Column: 13287_2025_4243_MOESM4_ESM.xlsx-Top30_Gene_List_Fold_Change-GO_0007596_blood_coagulation
Genes (14): F10 F2 FGB GAS6 HGFAC LMAN1 PABPC4 PLG PROC PROCR SERPINC1 SERPIND1 TFPI2 VWF

Column: 13287_2025_4243_MOESM4_ESM.xlsx-Top30_Gene_List_Fold_Change-GO_0070527_platelet_aggregation
Genes (11): ACTB CLIC1 FGA FGB FLNA MYH9 MYL12B MYL9 PDIA3 TLN1 VCL

Column: 13287_2025_4243_MOESM4_ESM.xlsx-Top30_Gene_List_Fold_Change-GO_0001649_osteoblast_differentiation
Genes (18): CLTC COL6A1 DNAJC13 FASN FGF2 FHL2 IARS1 IGF2 IGFBP3 MRC2 MYBBP1A RRBP1 SEMA7A SND1 SYNCRIP TNC TPM4 VCAN

Column: 13287_2025_4243_MOESM4_ESM.xlsx-Top30_Gene_List_Fold_Change-GO_0006096_glycolytic_process
Genes (12): ALDOA COL6A1 ENO1 ENO3 GAPDH GPI HOOK3 LDHA PGAM1 PGK1 PGM1 TPI1

Column: 13287_2025_4243_MOESM4_ESM.xlsx-Top30_Gene_List_Fold_Change-GO_1900026_positive_regulation_of_substrate_adhesion-dependent_cell_spreading
Genes (12): APOA1 ARPC2 C1QBP CALR DAB2 FERMT2 FGA FGB FLNA MDK NRP1 P4HB

Column: 13287_2025_4243_MOESM4_ESM.xlsx-Top30_Gene_List_Fold_Change-GO_0030199_collagen_fibril_organization
Genes (16): ANXA2 COL11A1 COL12A1 COL14A1 COL2A1 COL5A1 COL6A1 FKBP10 FMOD LOXL2 LUM P4HA1 PLOD3 PXDN SERPINH1 TNXB

Column: 13287_2025_4243_MOESM4_ESM.xlsx-Top30_Gene_List_Fold_Change-GO_0006457_protein_folding
Genes (25): CALR CCT3 CCT4 CCT5 ERO1A ERP44 FKBP10 FKBP4 HSP90AB1 HSP90B1 HSPA8 HSPH1 HYOU1 LMAN1 LTBP4 P4HB PDIA3 PDIA5 PDIA6 PFDN2 PFDN5 QSOX1 TCP1 TXNDC5 ZPR1

Column: 13287_2025_4243_MOESM4_ESM.xlsx-Top30_Gene_List_Fold_Change-GO_0007155_cell_adhesion
Genes (51): ALCAM CCN2 CD44 CD9 CDH6 CLSTN1 COL12A1 COL5A1 COL6A1 COL6A2 COL6A3 COL7A1 CTNNA1 DSC3 EDIL3 EMILIN1 EPHB4 FERMT2 FN1 HAPLN1 HAPLN3 ICAM1 IGFBP7 ITGB1 KLC1 LAMA4 LAMB1 LAMB2 MXRA8 NEO1 NID2 NME2 NRP2 PCDH10 PCDH7 PCDHGC3 POSTN PXDN RPSA SEMA5A SIRPA SPON1 TGFBI THBS1 THBS2 THBS4 TNC TNXB VCAN VCL VWF

Column: 13287_2025_4243_MOESM4_ESM.xlsx-Top30_Gene_List_Fold_Change-GO_0006412_translation
Genes (37): AIMP2 EEF1A1 FAU HARS1 PABPC4 RPL10A RPL11 RPL12 RPL14 RPL17 RPL18 RPL18A RPL27A RPL35 RPL35A RPL38 RPL7A RPL9 RPLP0 RPS11 RPS12 RPS14 RPS15A RPS16 RPS18 RPS20 RPS21 RPS27A RPS27L RPS3 RPS4X RPS6 RPS7 RPS9 RPSA RRBP1 SARS1

Column: 13287_2025_4243_MOESM4_ESM.xlsx-Top30_Gene_List_Fold_Change-GO_0002181_cytoplasmic_translation
Genes (32): FAU RACK1 RPL10A RPL11 RPL12 RPL14 RPL17 RPL18 RPL18A RPL27A RPL35 RPL35A RPL38 RPL7A RPL9 RPLP0 RPS11 RPS12 RPS14 RPS15A RPS16 RPS18 RPS20 RPS21 RPS27A RPS3 RPS4X RPS6 RPS7 RPS9 RPSA SARS1

Column: 13287_2025_4243_MOESM4_ESM.xlsx-Selected_Gene_List_Fold_Change-GO_0090263_positive_regulation_of_canonical_Wnt_signaling_pathway
Genes (7): FGF2 RPS12 SEMA5A SFRP4 TBL1XR1 VCP VPS35

Column: 13287_2025_4243_MOESM4_ESM.xlsx-Selected_Gene_List_Fold_Change-GO_0006457_protein_folding
Genes (8): HSP90AB1 HSP90B1 HSPA8 HYOU1 PDIA3 PFDN5 TXNDC5 ZPR1

Column: 13287_2025_4243_MOESM4_ESM.xlsx-Selected_Gene_List_Fold_Change-GO_0098609_cell-cell_adhesion
Genes (9): ANXA1 CD44 CTNNA1 HSPG2 ICAM1 ITGA3 ITGB1 KRT18 THY1

Column: 13287_2025_4243_MOESM4_ESM.xlsx-Selected_Gene_List_Fold_Change-GO_0046718_symbiont_entry_into_host_cell
Genes (7): AXL CD55 CD81 GAS6 ICAM1 ITGB1 NRP1

Column: 13287_2025_4243_MOESM4_ESM.xlsx-Selected_Gene_List_Fold_Change-GO_0043524_negative_regulation_of_neuron_apoptotic_process
Genes (8): AXL GPI LGMN MDK NRP1 PCDHGC3 PTPRZ1 SOD1

Column: 13287_2025_4243_MOESM4_ESM.xlsx-Selected_Gene_List_Fold_Change-GO_0018149_peptide_cross-linking
Genes (5): ANXA1 FN1 KRT1 TGM2 THBS1

Column: 13287_2025_4243_MOESM4_ESM.xlsx-Selected_Gene_List_Fold_Change-GO_0006958_complement_activation_classical_pathway
Genes (6): C1QBP C1R C1S C4A C5 CD55

Column: 13287_2025_4243_MOESM4_ESM.xlsx-Selected_Gene_List_Fold_Change-GO_0071711_basement_membrane_organization
Genes (5): COL6A1 FLRT2 ITGB1 NID1 PXDN

Column: 13287_2025_4243_MOESM4_ESM.xlsx-Selected_Gene_List_Fold_Change-GO_0042730_fibrinolysis
Genes (5): F2 FGA FGB KRT1 SERPINE1

Column: 13287_2025_4243_MOESM4_ESM.xlsx-Selected_Gene_List_Fold_Change-GO_0007160_cell-matrix_adhesion
Genes (8): CD44 FERMT2 FGA FGB FN1 ITGA3 ITGB1 NID1

Column: 13287_2025_4243_MOESM4_ESM.xlsx-Selected_Gene_List_Fold_Change-GO_2000352_negative_regulation_of_endothelial_cell_apoptotic_process
Genes (6): FGA FGB GAS6 ICAM1 SEMA5A SERPINE1

Column: 13287_2025_4243_MOESM4_ESM.xlsx-Selected_Gene_List_Fold_Change-GO_0051897_positive_regulation_of_phosphatidylinositol_3-kinase_protein_kinase_B_signal_transduction
Genes (10): AXL C1QBP F2 FERMT2 FGF2 FN1 GAS6 ITGB1 SEMA5A THBS1

Column: 13287_2025_4243_MOESM4_ESM.xlsx-Selected_Gene_List_Fold_Change-GO_0070374_positive_regulation_of_ERK1_and_ERK2_cascade
Genes (11): CD44 FERMT2 FGA FGB FGF2 GAS6 ICAM1 MIF NOTCH2 NRP1 SEMA7A

Column: 13287_2025_4243_MOESM4_ESM.xlsx-Selected_Gene_List_Fold_Change-GO_0007155_cell_adhesion
Genes (16): ALCAM CD44 CLSTN1 COL6A1 CTNNA1 FERMT2 FN1 ICAM1 ITGB1 NME2 PCDHGC3 PXDN SEMA5A SIRPA THBS1 THBS2

Column: 13287_2025_4243_MOESM4_ESM.xlsx-Selected_Gene_List_Fold_Change-GO_0007229_integrin-mediated_signaling_pathway
Genes (9): CTNNA1 FERMT2 FN1 ITGA3 ITGB1 NME2 NRP1 SEMA7A THY1

Column: 13287_2025_4243_MOESM4_ESM.xlsx-Selected_Gene_List_Fold_Change-GO_0071346_cellular_response_to_type_II_interferon
Genes (9): ACTR3 CALM1 EPRS1 FLNB GAPDH GBP1 SIRPA SYNCRIP VIM

Column: 13287_2025_4243_MOESM4_ESM.xlsx-Selected_Gene_List_Fold_Change-GO_0006954_inflammatory_response
Genes (16): ANXA1 AXL C4A C5 CD44 COL6A1 ECM1 FASN HSPG2 IL6 MIF PLD3 PTX3 S100A9 SEMA7A THBS1

Column: 13287_2025_4243_MOESM4_ESM.xlsx-Selected_Gene_List_Fold_Change-GO_1900026_positive_regulation_of_substrate_adhesion-dependent_cell_spreading
Genes (8): C1QBP DAB2 FERMT2 FGA FGB FLNA MDK NRP1

Column: 13287_2025_4243_MOESM4_ESM.xlsx-Selected_Gene_List_Fold_Change-GO_0045087_innate_immune_response
Genes (22): ANXA1 AXL C1QBP C1R C1S C4A C5 CD55 COLEC12 FGA FGB G3BP1 GBP1 MIF NAGK PML PTX3 S100A9 SFPQ TAX1BP1 XRCC5 XRCC6
